Paper: PMC13759077
Gene lists read by software from the paper's tables and supplementary files (Rummagene). Names were converted to human gene symbols, whatever the organism studied; row order is not kept.

Column: pone.0362100.s008.xlsx-Sheet1-Gene
Genes (57): ACACA, ACADM, ACSL1, CCL2, CD14, CD163, CD200R1, CD274, CD36, CD40, CD80, CIITA, CLEC2D, CPT1A, CPT1B, CPT2, CXCL10, CXCL8, CXCL9, ENTPD1, FABP4, GABBR1, GAPDH, HAVCR2, HIF1A, HK1, HK2, HLA-DRA, HPRT1, IDO1, IFNA2, IL10, IL18, IL1B, IL6, LDHA, LIPA, LPL, MLYCD, MRC1, MSR1, NR1H3, NT5E, OLR1, PDCD1LG2, PDK2, PPARA, PPARD, PPARG, PPARGC1A, SLC2A1, TLR2, TLR4, TNF, TREM2, VEGFA, VEGFB

Column: pone.0362100.s011.xlsx-A-Scavenger_receptor_expression_in_untreated_macrophages_iBAQ
Genes (18): CD163, CD163L1, CD36, CD68, COLEC12, CXCL16, FPR1, GBA1, LGALS3BP, LRP1, MARCO, MRC1, MSR1, SCARB1, SCARB2, SCARF1, STAB1, VTN

Column: pone.0362100.s011.xlsx-C-TAM_vs_M0_macrophage_qPCR_expression_fold-change_values_by_donor
Genes (8): CD36, CD80, CPT1A, CXCL10, CXCL9, LIPA, LPL, PPARG

Column: pone.0362100.s011.xlsx-F-Unnamed_1
Genes (60): ACACA, ACADM, ACSL1, CCL2, CD14, CD163, CD200R1, CD274, CD36, CD40, CD80, CD83, CD86, CIITA, CLEC2D, CPT1A, CPT1B, CPT2, CXCL10, CXCL8, CXCL9, ENTPD1, FABP4, GABBR1, HAVCR2, HIF1A, HK1, HK2, HLA-DRA, IDO1, IFNA2, IL10, IL18, IL1B, IL6, LDHA, LIPA, LPL, MLYCD, MRC1, MSR1, NR1H3, NT5E, OLR1, PDCD1LG2, PDK2, PKM, PPARA, PPARD, PPARG, PPARGC1A, PPARGC1B, SLC2A1, TAP1, TLR2, TLR4, TNF, TREM2, VEGFA, VEGFB
